Gene lists read by software from the paper's tables and supplementary files (Rummagene). Names were converted to human gene symbols, whatever the organism studied; row order is not kept.

Genes (17): ATP5PF C12orf57 C2 C3 C4A C5 C6 C7 C9 F10 F2 F3 F5 F7 F8 F9 SUPT20H
Column: foods-09-00056.nxml--Sample
Caption: C, from about 150 mg/Kg to over 500 mg/Kg (except samples F9 and F10; **Table 2**)  Antioxidant properties of various energy drinksC1C2C3C4C5C6C7C8C9C10C11C12C13C14F1F2F3F4F5F6F7F8F9F10

Paper: PMC7023211
